Source: Rummagene, which extracts columns of genes from supplementary tables. Genes are given as human symbols even where the study used another organism, and not in the table's order.

Genes (404): AADAT, ABAT, ABCC4, ABHD1, ABHD17C, ABHD2, ABTB3, ACAD8, ACADL, ACAT2, ACER1, ACOXL, ACP3, ACSM1, ACTL10, ADCY10, ADHFE1, ADM2, ADPGK, ADPRM, ADRB1, AFF3, AGTRAP, ALDH1A3, ALOX15B, AMACR, ANKRD37, ANO7, ANPEP, ANXA3, APOF, AQP11, ARG2, ARHGAP36, ARHGEF26, ASTN2, AUH, AZGP1, BAIAP2, BAIAP2L1, BANK1, BBS4, BCAS1, BEND4, BHLHA15, BICDL1, BIK, BNIP3, BRINP3, C12orf60, C17orf58, C1QTNF9, C1QTNF9B, C1orf115, C1orf116, C2orf72, C9orf152, CACNA1G, CACNG4, CAMK1, CAMKK2, CANT1, CARTPT, CBS, CCDC125, CCNP, CEACAM20, CEBPA, CECR2, CENPN, CEP15, CERS4, CFAP65, CGREF1, CHDH, CHRM1, CHRNA2, CHRNA5, CIMAP3, CLGN, CLUL1, CNTNAP2, COLEC12, CORO1B, COXFA4L3, CPE, CPLX3, CREB3L4, CRYM, CTBS, CYB561, CYP2J2, CYP39A1, CYP4F2, DBI, DCXR, DHCR24, DHDH, DHRS7, DLGAP2, DMRTA1, DMXL1, DNAH5, DNAH9, DOP1B, DPP4, EGF, EHHADH, ELFN2, ELL2, ELL3, ELOVL2, ELOVL7, ENDOD1, ENTPD5, ENTPD6, ENTREP1, EPHX2, EPS8L1, ERGIC1, ESRP2, FA2H, FAAH, FABP5, FAM111A, FAM13C, FAM174B, FAM222A, FAM3B, FBXL8, FBXO25, FEV, FGFRL1, FKBP5, FMO5, FOLH1, FXYD3, GABRG3, GADD45G, GALNT17, GALNT7, GATA4, GCAT, GCNT2, GDF15, GJC3, GLB1L2, GLB1L3, GLUD1, GLYATL1, GMDS, GMPR, GNE, GNG13, GNMT, GNPNAT1, GOLM1, GPT2, GREB1, GSTZ1, GUCY2D, H1-2, H2AC18, H2AC6, H2AC8, H2AJ, H2BC11, H2BC12, H2BC18, H2BC21, H2BC5, H3C14, H3C4, H4C14, H4C16, H4C8, HEBP2, HGD, HID1, HMG20B, HMGCS2, HPN, HSH2D, IGFBP2, IGSF5, IL31RA, INPP4B, IZUMO4, KBTBD11, KCNH6, KCNJ6, KIAA0319L, KIF5C, KLK15, KLK2, KLK3, KLK4, KRT18, KRT8, LAT2, LCP1, LDHD, LENG9, LIPH, LMAN1L, LMO7, LPAR3, LRIG1, LRRC24, LRRC26, LYPD3, LYPLA1, MAOA, MAP2, MARVELD3, MBOAT2, MCCC2, MESP1, MESP2, MGST1, MIPEP, MLPH, MMP26, MON1B, MOV10L1, MPC2, MPDU1, MT1G, MT1H, MTARC1, MYBPC1, MYDGF, MYH15, NAAA, NAGLU, NANS, NBL1, NCAPD3, NECAB3, NEDD4L, NIPAL3, NLRP8, NSMCE1, NUDT8, NWD1, NXPH4, OAZ3, OR51E2, ORM2, OTX1, P4HB, PAK1IP1, PAOX, PDE11A, PDIA3, PDIA5, PDLIM5, PEBP4, PFKFB4, PHLDB3, PICK1, PIGH, PLA2G4F, PLEKHH1, PLPP1, PLPP5, PLPP6, PMEPA1, PNKD, PNPLA7, PODXL2, POLD4, POLN, POTEG, POTEH, POTEM, PPFIA3, PPM1E, PPM1K, PRDX4, PRIM2, PRR15L, PRSS8, PSAT1, PTPRN2, PYCR1, RAB27A, RABEP2, RAMP1, RBP7, RCAN3, RDH11, RDH12, REEP6, REPS2, RHCE, RHOU, RLN1, RLN2, SCIN, SDK2, SEC11C, SEC14L2, SEC14L5, SEMA4G, SERHL2, SEZ6L2, SFTPD, SGSM3, SHISA6, SLC10A5, SLC13A3, SLC16A1, SLC16A9, SLC19A1, SLC1A4, SLC23A1, SLC26A5, SLC27A2, SLC2A10, SLC2A12, SLC30A4, SLC33A2, SLC35F2, SLC39A10, SLC43A1, SLC44A4, SLC45A3, SLC4A4, SLC9A2, SLC9B1, SMCO3, SMPDL3A, SMS, SOCS2, SORD, SP5, SPATC1L, SPDEF, SPOCK1, SPON2, SPTBN2, ST18, ST6GALNAC1, ST8SIA6, STEAP1, STEAP2, STRADB, STXBP6, STYK1, SULT2B1, SYCE1L, SYNE4, SYNGR2, SYT17, SYT7, SYTL1, TAFA4, TARP, TBC1D4, TBL1Y, TEKT5, TENM1, TFF3, TGM3, TIMD4, TINCR, TM7SF2, TMED3, TMEFF2, TMEM121B, TMEM125, TMEM132D, TMEM134, TMEM150C, TMEM220, TMEM79, TMPRSS2, TNFAIP8, TPD52, TRIM36, TRPM4, TRPM8, TRPV6, TSPAN1, TTC36, TTC38, TTC39A, TUBB2A, TUSC3, TXNRD2, UMODL1, UNC5A, UNC80, WDR93, YIPF1, ZBTB42, ZG16B, ZNF18, ZNF30, ZNF613, ZNF697, ZP1, ZYG11A
Column: 41467_2021_23055_MOESM6_ESM.xlsx-Figure_6-Unnamed_30

Genes (957): ABCA4, ABCA6, ABCB4, ABCC9, ABI3BP, ABLIM1, ABLIM2, ABTB2, ACACB, ACKR3, ACOT11, ACSL4, ACSL5, ACSM5, ACTN1, ACVRL1, ADA, ADA2, ADAM12, ADAM19, ADAM23, ADAM28, ADAMTS10, ADAMTS12, ADAMTS14, ADAMTS5, ADAMTS6, ADAMTS8, ADAMTSL2, ADAMTSL4, ADCY3, ADCY9, ADGRA2, ADGRF1, ADGRF5, ADGRG6, ADGRL3, ADORA1, AEBP1, AGPAT4, AGPS, AHNAK2, AHR, AJUBA, AK1, AKAP6, AKR1C1, AKR1C2, AKR1C3, AKR1E2, ALDH1A1, ALDH1L2, ALDH3B1, ALOX15, ALS2CL, AMIGO2, AMPH, ANGPTL2, ANK2, ANKRD44, ANKRD6, ANO1, ANO6, ANP32E, ANTXR1, ANXA6, AOPEP, AP1S2, APLF, APOB, APOBEC3G, APOBEC3H, ARAP3, ARHGAP22, ARHGAP23, ARHGAP24, ARHGAP31, ARHGDIB, ARHGEF17, ARHGEF2, ARHGEF25, ARHGEF28, ARK2C, ARL10, ARL4D, ARMH4, ASPH, ATP1B1, ATP2B4, AXL, B3GNT9, BACH2, BATF2, BBOX1, BCO1, BDKRB1, BDKRB2, BDNF, BEND7, BHLHE22, BHLHE41, BMAL2, BMP2, BMP7, BNC2, BST1, BST2, BTBD19, C12orf75, C14orf132, C18orf54, C1QTNF1, C1QTNF2, C1R, C1S, C3, CA12, CA2, CABLES1, CABYR, CACHD1, CACNA1A, CACNA1C, CACNA2D3, CACNB1, CALHM2, CALHM5, CAMK1D, CAMK2N1, CARD11, CARD6, CASP1, CASP10, CAV2, CBX6, CCDC102B, CCDC181, CCDC184, CCDC28B, CCDC3, CCDC80, CCDC88A, CCL21, CCND2, CCNJL, CD200, CD248, CDC7, CDCA7, CDH11, CDH13, CDH2, CDIN1, CDK18, CDKL2, CEP126, CEP152, CEP85L, CERK, CFAP20DC, CFAP251, CFAP300, CFH, CFI, CH25H, CHD5, CHRDL2, CHST11, CHST3, CHST6, CIBAR1, CLCN4, CLDN1, CLIC4, CLIP2, CLIP3, CLIP4, CLMP, CMTM7, CNR1, CNTLN, CNTN1, CNTN4, CNTNAP1, COL16A1, COL1A1, COL1A2, COL21A1, COL24A1, COL27A1, COL3A1, COL4A1, COL4A2, COL4A4, COL5A1, COL5A2, COL6A3, COL8A1, COL8A2, CORO2B, CPEB1, CPED1, CPNE8, CPT1C, CPXM2, CPZ, CRABP2, CRACD, CREB5, CRIP1, CRIP2, CSDC2, CSF1, CTSC, CTSK, CTSS, CTTNBP2, CYBA, CYP26B1, DAAM2, DAB2IP, DACT1, DACT3, DAPP1, DBNDD2, DCHS1, DCHS2, DCLK1, DDIT4, DDR2, DENND2B, DENND5B, DEPDC7, DEPP1, DKK2, DLG4, DNAAF9, DNAH11, DNAJB4, DOCK10, DOCK11, DOK5, DOK6, DPEP1, DPYD, DPYSL2, DRAM1, DST, DYNC1I1, DYNLT5, DZIP1, DZIP1L, E2F8, ECM1, ECM2, EDIL3, EDNRA, EFEMP1, EFEMP2, EFR3B, EGLN3, EHD2, EIF5A2, ELF4, ELK3, ELMO1, EMILIN1, EML6, ENG, ENO2, EPB41L2, EPHA2, EPHB2, EPHX4, EPPK1, EPSTI1, ERG, EVA1A, F2R, FAHD2B, FAM110C, FAM124B, FAM131B, FAM162B, FAM171B, FAM184A, FAM20A, FAP, FAT4, FBLN5, FBN1, FBN2, FBXL2, FBXL22, FCHO1, FCHSD2, FCMR, FER, FEZ1, FGD2, FGD3, FGD6, FGF11, FGF14, FGF18, FGF2, FGF9, FGL2, FHOD3, FIBIN, FILIP1, FILIP1L, FLRT2, FMN2, FMNL3, FN1, FNDC1, FREM1, FRMD3, FRMD6, FRRS1L, FRY, FXYD5, FYN, FZD10, FZD2, GAB2, GADD45A, GAL3ST4, GALNT15, GALNT6, GAS6, GAS7, GATM, GBP1, GBP2, GCK, GCNT4, GDA, GDF7, GEM, GFPT2, GJA1, GJC1, GJD3, GLI2, GLIPR1, GLIS2, GLT8D2, GNAO1, GNAZ, GPAT2, GPC4, GPR153, GPR161, GPR173, GPR85, GPRC5B, GPRIN3, GPX7, GPX8, GRAMD1B, GRAP, GRB14, GREM1, GRIK5, GRIP1, GRK5, GSDME, GUCY1A2, GXYLT2, HABP2, HACD4, HAPLN3, HAS2, HAS3, HEPH, HFM1, HGF, HHIPL1, HIC1, HIP1, HOPX, HOXB5, HOXB7, HRH1, HRH2, HSPA12A, HSPG2, HTR1D, HTR2B, HUNK, ICAM5, ID2, ID3, ID4, IER3, IER5L, IFFO1, IFI16, IGDCC4, IGFBP3, IGFBP4, IGFBP7, IGSF10, IKZF3, IL17D, IL17RD, IL18R1, IL1R2, IL27RA, INHBA, INPP1, INPP5D, INTS6L, IRAG1, IRAG2, IRAK1BP1, IRAK3, IRF8, ISM1, ISYNA1, ITGA1, ITGA11, ITGB3, ITGB7, ITGB8, ITIH3, ITPR1, JAK3, KANK2, KATNAL1, KCNAB2, KCNC4, KCND1, KCNE4, KCNIP3, KCNJ8, KCNK2, KCNK5, KCNQ4, KCNQ5, KCNT2, KCTD17, KEL, KHDRBS3, KIAA1614, KIAA1755, KIF18A, KIF21B, KIF26A, KIF26B, KIF3C, KIF5A, KIF7, KIFC3, KIRREL1, KLF10, KLF13, KLHL13, KLHL30, KLHL5, KRT80, KSR1, LAMA2, LAMA3, LAMA4, LAMB1, LAMC1, LAMC2, LANCL3, LAPTM4B, LAYN, LCA5, LDLRAD4, LEFTY1, LEFTY2, LGI2, LGR5, LHFPL2, LHFPL6, LINGO1, LIPG, LMCD1, LMO2, LMTK1, LONRF3, LOXL1, LOXL2, LOXL3, LPAR1, LPAR5, LPCAT2, LPIN1, LRP1, LRRC15, LRRC2, LRRC43, LRRC4C, LRRK2, LRRN2, LRRN4CL, LTBP1, LTBP2, LURAP1L, MACC1, MAN1A1, MAP1A, MAP3K12, MAP3K20, MAP3K8, MAP7D3, MARVELD1, MATN3, MB21D2, MBNL2, MCAM, MCC, MCF2L2, MCOLN3, MCTP1, MCUB, MECOM, MEDAG, MEF2C, MEIS1, MELTF, MET, METTL24, MEX3B, MFAP5, MFGE8, MGAT3, MGLL, MGP, MICB, MID1, MLXIP, MMD, MMP14, MMP16, MMP2, MOB3B, MOCS1, MORN3, MOXD1, MRAS, MRC2, MREG, MSANTD4, MSC, MSN, MSRB3, MST1R, MSX2, MTMR11, MXRA5, MXRA8, MYCBPAP, MYOF, MYORG, NACAD, NALCN, NAV2, NCKAP5L, NCOA7, NCS1, NDC80, NDE1, NDRG4, NEFL, NEURL1B, NEURL3, NEXN, NFAM1, NFASC, NGF, NHS, NID1, NID2, NIPSNAP3B, NKD1, NKX2-1, NLGN4X, NLRP1, NMNAT2, NOG, NOTCH1, NOVA1, NPR1, NR2F1, NREP, NRIP3, NRP2, NRXN2, NT5E, NTRK2, NUAK1, NXPH3, NYNRIN, OAF, OAT, OBSCN, ODAD3, OGDHL, OLFML2B, OPTN, OSBPL3, P2RX7, P2RY6, PABPC4L, PADI2, PALD1, PALLD, PAPLN, PAPPA, PAQR5, PAQR8, PCDH10, PCDHB10, PCDHB15, PCDHB6, PCDHB7, PCDHGA12, PCDHGA9, PCED1B, PDCD1LG2, PDE1B, PDE5A, PDE7B, PDGFC, PDGFRA, PDGFRB, PDLIM1, PDLIM3, PDPN, PEAK1, PFKFB3, PFKM, PGCKA1, PGF, PHKG1, PHLDA1, PHLDB2, PIEZO2, PIF1, PIK3CD, PIWIL4, PKD2, PKDCC, PLA1A, PLAAT3, PLAT, PLAU, PLBD1, PLCD3, PLCE1, PLCG2, PLCH1, PLCL2, PLD1, PLEKHA2, PLEKHG1, PLEKHG2, PLEKHG4, PLEKHH2, PLIN2, PLK3, PLN, PLS3, PLSCR4, PMP22, PNMA2, PNMA3, PNMA6A, PODXL, POGLUT2, PPARGC1B, PPP1R12B, PPP1R16B, PPP1R18, PPP1R3C, PPP2R2B, PRDM16, PRELID2, PRELP, PRICKLE1, PRICKLE2, PRICKLE4, PRKCQ, PRKG1, PROCR, PROX1, PRRT4, PRRX1, PRTFDC1, PTCH2, PTPRE, PURG, PYCARD, QSOX1, RAB31, RAB38, RAB3IL1, RADX, RAG1, RAI14, RARG, RARRES1, RASGRF2, RASL10B, RASL11B, RASSF2, RASSF4, RASSF5, RBL1, RBM38, RBMS1, RBMS3, RBP1, RBP4, RCAN2, RCN3, RCOR2, RCSD1, REEP1, RELT, RERG, RFTN1, RFTN2, RFX2, RGL1, RGS13, RGS16, RGS22, RHOBTB1, RHOF, RHOJ, RIMBP2, RIMS3, RNASE1, RND3, RNF217, ROBO1, ROBO2, ROR1, RPS6KL1, RTTN, RUBCNL, RUNX1T1, SACS, SAMD12, SAMD14, SAMD4A, SAMD9, SAMD9L, SAMHD1, SCARA3, SCARA5, SCD5, SCHIP1, SCN2A, SCN3A, SCN5A, SCRG1, SCRN1, SDC3, SEC23A, SEMA5A, SEMA7A, SERPINB1, SERPINB9, SERPING1, SERTAD4, SETBP1, SFRP2, SFRP4, SGIP1, SGSM1, SH2D5, SH3BP1, SH3BP5, SH3PXD2A, SH3PXD2B, SH3RF3, SHC4, SHH, SHISA3, SIRPA, SKAP1, SKP2, SLC16A3, SLC16A4, SLC16A7, SLC17A9, SLC22A15, SLC24A4, SLC29A1, SLC2A6, SLC2A9, SLC35G1, SLC38A3, SLC41A2, SLC44A1, SLC46A2, SLC46A3, SLC4A8, SLC5A1, SLC60A1, SLC6A1, SLC6A6, SLC7A5, SLC8A1, SLCO3A1, SLFN11, SLFN12, SLFN13, SLFN5, SLIT3, SMAD7, SMARCD3, SNAI1, SNCAIP, SNTB1, SNX7, SORBS1, SORL1, SOSTDC1, SOWAHD, SOX7, SP140L, SP6, SPAG4, SPARC, SPMIP4, SPNS2, SPOCK2, SPSB1, SRPX2, SSC5D, SSTR2, ST3GAL1, ST3GAL2, ST6GAL2, ST6GALNAC4, STEAP3, STING1, STK32B, STK33, STMN2, STOM, STX11, STXBP5L, SULF1, SULF2, SULT1C4, SUSD3, SV2A, SVEP1, SVIL, SYDE1, SYN1, SYNE1, SYNE3, SYNGR3, SYNPO, SYT11, TAFA5, TBC1D1, TCF7L1, TDO2, TEAD1, TENM4, TFPI, TGFB1, TGFBI, TGFBR3, THBS2, THY1, TIAM1, TIMP2, TINAGL1, TIPE3, TLR1, TLR2, TLR9, TMCC2, TMEFF1, TMEM108, TMEM154, TMEM176A, TMEM200B, TMEM273, TMEM71, TMLHE, TMOD2, TNFAIP6, TNFRSF12A, TNFSF13B, TNIK, TNNI3K, TNS1, TOR4A, TOX, TOX2, TPST1, TRAF5, TRIM17, TRIM2, TRIM22, TRIM46, TRIM9, TRNP1, TRPC1, TRPC6, TSPAN18, TSPAN2, TTC28, TUBA1A, TUBB2B, UBASH3B, UNC13D, UNC5B, USP2, VAV3, VCAM1, VCAN, VCL, VDR, VTN, VWA7, WIPF1, WNT2B, WNT9A, XG, ZC2HC1C, ZC3H12B, ZCCHC18, ZEB1, ZEB2, ZFHX4, ZFP36L1, ZFP36L2, ZFP37, ZFPM2, ZNF154, ZNF219, ZNF365, ZNF391, ZNF423, ZNF439, ZNF469, ZNF486, ZNF516, ZNF521, ZNF883, ZSCAN20
Column: 41467_2021_23055_MOESM6_ESM.xlsx-Figure_6-Unnamed_32

Genes (371): ABCA1, ABCC3, ABCC4, ABTB2, ACER2, ACOX2, ADAMTS1, ADAMTSL1, ADCY2, ADH1B, AFF1, AIDA, AK4, AKR1C3, ALOX15, ALPK3, ANK1, ANKDD1A, ANKRD33B, ANKRD50, ANO1, ANO6, ANTXR2, AOX1, AP1M1, APOL4, AQP3, ARCN1, ARHGAP26, ARHGAP32, ARHGEF10L, ARHGEF25, ARHGEF40, ARHGEF6, ARMC3, ARMC9, ASGR1, ATP2B4, ATP7A, ATP8A2, ATP9A, B3GALT5, BBS4, BLNK, BMX, BRPF3, BRSK1, BTG2, BTN2A2, BTN3A3, C16orf89, C17orf107, C1R, C1orf115, C2CD4C, CA12, CACNA1C, CACNA1G, CADPS, CALD1, CAPN1, CAPN5, CASP7, CCDC88A, CCL28, CD109, CDH1, CERCAM, CERS6, CHAMP1, CILP2, CIMAP3, CLEC3A, CLIP3, CLSTN2, CLSTN3, COL16A1, COL27A1, COLEC12, COMMD2, CPAMD8, CPLANE1, CPLX2, CPM, CRTAP, CTTNBP2NL, CYP1B1, CYP4F8, CYRIA, DAB2, DACH1, DCTN4, DDIT4, DENND2A, DHRS1, DMKN, DNAAF9, DNAH5, DOCK2, DSP, DTX1, EAF1, EEFSEC, EFNB2, EIF4EBP2, ELFN2, ELK4, ENOX2, EPHA4, ERMP1, ERN1, ERP27, F2R, FAM114A1, FAM13C, FBXO21, FGD4, FHOD3, FKBP1A, FLNC, FMN1, G3BP1, GAB2, GALNT10, GALNT12, GASK1B, GCNT2, GFPT1, GGT7, GK, GNG2, GOLPH3L, GPC6, GPR149, GPR153, GPR162, GPR85, GRAMD1C, GREM2, GRIA2, GRIN2D, GRIP2, GSN, H2AC6, H6PD, HCN3, HHAT, HLA-A, HOXA3, HPGD, HS3ST3B1, HSD17B14, IFIT2, IKBIP, IL17RD, IL1RAPL1, IL6ST, IRF9, ISX, ITCH, ITGA9, KCNB1, KCNJ3, KCNK13, KCTD12, KIAA0319, KIAA1217, KIF12, KIF13B, KLHDC7A, KLK3, LAMC2, LASP1, LCP1, LIN7C, LIX1, LIX1L, LMAN1L, LMCD1, LMTK2, LRCH2, LRP12, LRRC8A, LYRM9, MAB21L3, MAB21L4, MAGI2, MARF1, MARVELD2, MAST3, MAST4, MCC, MGLL, MME, MOCOS, MOSPD1, MR1, MUC1, MVP, MYBPC1, MYO1G, MYO7A, MYOF, N4BP3, NAAA, NAALAD2, NALF2, NAT10, NCALD, NCAM1, NCOA2, NECTIN4, NEFH, NEK9, NEU3, NFASC, NFIL3, NID1, NIPAL2, NLRP1, NOTCH2, NSG1, NUFIP2, NWD1, ORAI2, OVGP1, P2RX4, P4HB, PALM2AKAP2, PARN, PARP11, PBX1, PCDHGB2, PCDHGB4, PCNX4, PCP4, PDZD2, PGAP1, PHC1, PIK3IP1, PLEKHA2, PLEKHA6, PLXNA3, PNMA8A, POTEI, PPFIBP2, PPL, PPP1R12B, PPP1R3C, PPP2R2C, PRAME, PROSER2, PRR16, PTGS1, PUDP, PWWP3B, RANBP17, RASA4, RASA4B, RASGRF1, RASSF2, RBMS2, REPS2, RET, RFFL, RGL3, RIMBP2, RNF152, RNF212, RORC, ROS1, RPRD1B, RPS12, RTL8B, RTL8C, RTN1, SALL2, SALL4, SAMD4A, SAMD5, SAMD9, SATB1, SCARB2, SCN8A, SDC2, SEMA4F, SEPTIN6, SERINC2, SERPINA11, SERPINF2, SFTPA2, SFXN3, SGCB, SGK2, SHC2, SHH, SLC10A5, SLC12A6, SLC16A3, SLC17A4, SLC18B1, SLC24A2, SLC25A44, SLC27A1, SLC35B4, SLC35F5, SLC38A11, SLC44A2, SLC4A3, SLC4A4, SLC7A8, SLC8A2, SLC9A1, SLC9A3, SLFN5, SMARCA1, SMC5, SNX33, SORBS2, SORL1, SPEG, SPTLC3, SRCIN1, STARD3NL, STAT5B, STING1, STK32A, STON1, SUSD5, SV2B, SYNGR1, TACC1, TAPBP, TGFA, TGFBR2, TGM2, TGOLN2, THBS1, THSD4, TMC5, TMEM184B, TMEM44, TMEM87B, TMPRSS4, TNC, TNFRSF11A, TNFSF15, TNS3, TOMM5, TRANK1, TRPM8, TSPAN1, TSPAN7, TSPOAP1, TTLL7, TTR, TUBB4A, TUFT1, TVP23C-CDRT4, UBE2L6, UPK3A, UPK3BL1, VTN, WNK1, WNK4, XYLT1, ZDBF2, ZFHX4, ZNF429, ZNF483, ZSWIM5
Column: 41467_2021_23055_MOESM6_ESM.xlsx-Figure_6-DTX3L

Genes (247): ABRACL, ACP4, ACTL10, ADRA2A, AEN, ANAPC11, ANKRD29, ANP32B, ANXA1, ARPC1B, ATP1B1, ATP5MC1, ATP5ME, ATP5MG, ATP5MK, AUNIP, BACC1, BAZ1A, BBIP1, BCL2L12, BLM, BOLA2B, BOLA3, C11orf98, C12orf75, C1QBP, C4orf46, CA2, CACNG4, CAMTA1, CCDC107, CCDC15, CCDC85B, CCDC86, CD163L1, CD320, CDC25A, CDC45, CDC6, CDCA5, CDK1, CDK2, CDT1, CDYL, CENPL, CENPM, CENPQ, CENPW, CHAC2, CHEK2, CHRNA5, CHTF18, CKLF, CKS1B, CMC2, COMMD8, COMTD1, COX4I1, COX5B, COX6B1, COX6C, COX7A2, COX7B, CYCS, DDIAS, DDT, DNLZ, DPH2, DSCC1, DTYMK, DUT, DYNC2I2, E2F1, E2F2, E2F7, EBP, EBPL, ECE2, EEF1E1, EIF4EBP1, EN2, ENDOG, ESCO2, ESRRA, F3, FAM111B, FAM174C, FEN1, FJX1, GAL, GALNT7, GATA3, GCSH, GDF11, GNG5, GTF3A, GUCY1B1, H2AC20, H2AZ1, H2BC9, H4C11, HAUS8, HEBP2, HES1, HES4, HIRIP3, HK2, HMGB2, HMGCS2, HOXC9, HSPD1, HSPE1, HSPH1, IMMP1L, LACTB2, LAMA3, LAMB4, LEF1, LENG9, LPL, LRR1, LRRC26, LRRC31, LSM2, LSM4, LSM5, LSM8, LYAR, MAD2L1, MAGOHB, MALSU1, MAP1B, MAP3K6, MAP9, MARS2, MASTL, MCM10, MGST1, MICOS10, MMD, MND1, MRPL36, MRPS15, MT-ATP6, MT-ATP8, MT-CO2, MT-CO3, MT-ND2, MT-ND3, MTERF3, MTFP1, MYBL2, MZT1, NCAPH, NDC1, NDUFA6, NDUFAF4, NDUFB2, NDUFB3, NDUFB4, NDUFS7, NDUFV1, NPM3, NTHL1, NUDT1, NXT1, ORC6, PAPSS2, PAXX, PC, PCLAF, PCNA, PFDN2, PFDN6, PGP, PIGW, POLR2K, PPA2, PPP1R14B, PRADC1, PRELID1, PSAT1, PSMC3IP, PXMP2, PYCR3, PYURF, QSOX1, RAD54L, RANBP1, RANGRF, RECQL4, RFC4, RFK, RNASEH2A, RRM2, RRS1, RTN4IP1, RUMY2, RUMY3, SAC3D1, SASS6, SCUBE2, SDF2L1, SEC11A, SHCBP1, SKA3, SLC25A5, SLC35B1, SLC52A2, SLIRP, SLX1A, SMN1, SMS, SNF8, SNRPD1, SNRPD2, SNRPE, SNRPF, SNRPG, SPC25, SPOCK2, SRD5A1, TAF10, TCF19, TIMELESS, TIMM10, TK1, TLE1, TMEFF2, TMEM9B, TRMT112, TUBA1B, TYMS, UAP1, UBE2E3, UBE2T, UHRF1, UQCR11, WDHD1, WDR76, XRCC3, YBX1, YBX3, ZDHHC12, ZNF367, ZNF668, ZWILCH
Column: 41467_2021_23055_MOESM6_ESM.xlsx-Figure_6-ALG8

Genes (351): ABHD5, ACOX2, ACSL6, ACTA2, ADAMTSL1, AGR3, AKR1C3, ALDH2, ALOX15, AMIGO1, ANO1, ANO6, AP1M1, APBB1, APELA, APOH, AQP3, ARAP1, ARHGEF10L, ARHGEF25, ARL4C, ARMC3, ASGR1, BCAR1, BLNK, BRSK1, BTG2, BTN2A2, C12orf56, C18orf32, C1R, C2CD4C, C2orf72, C6orf118, C7orf57, CA12, CACNA1G, CACNA2D2, CALML4, CAMK2N1, CAPN1, CAPSL, CASP3, CASP7, CCDC180, CCDC183, CCL28, CCPG1, CDKN1A, CDKN1C, CEP126, CERCAM, CERS6, CFAP107, CFAP119, CFAP126, CFAP251, CFAP276, CFAP45, CFAP65, CFAP73, CFAP77, CFAP90, CFAP91, CGN, CIMAP3, CIMIP5, CITED4, CLSTN3, CLXN, COL22A1, COMMD2, CPAMD8, CPLX2, CPLX3, CRABP2, CRIP2, CRTAP, CST1, CST4, CTSH, CWH43, CYP1B1, CYP2W1, CYP4B1, CYP4F12, DCLK1, DENND2B, DENND6B, DHRS1, DLG4, DNAAF9, DNAH9, DNAI3, DOCK2, EFCAB12, EFNB3, EIF4EBP2, ENOPH1, ENOX2, ERBB2, FADS2, FAM3B, FAM3D, FAM47E, FBLN2, FBXO6, FGFR4, FKBP1A, FMN2, FOXJ1, FRRS1L, FSD1L, FXYD3, G3BP1, GABARAPL1, GALNT12, GASK1B, GDA, GDF15, GK, GNG2, GOLGA7, GOLPH3L, GPR153, GPR162, GPR37, GRB7, GRIP2, GSN, GSTM3, GSTT1, GUCA2A, H2AC6, HAO1, HBEGF, HHAT, HIP1R, HLA-A, HOXA3, HOXC12, HOXC4, HPGD, HSD17B14, HTRA3, IFIT2, IHH, IL17RD, IRAK2, ISOC2, ITM2C, JMJD7-PLA2G4B, JUND, KAT2B, KIAA0319, KIAA1191, KIF12, KLHDC7A, KLK3, LAMB3, LASP1, LGI1, LIN7C, LIPH, LIX1L, LMAN1L, LPCAT4, LRCH2, LRP1, LRRC10B, LRRC26, LRRC43, LRRC8A, LRTM2, MAGED4B, MAGEH1, MAP1A, MAP3K19, MAP7D2, MARVELD2, MBNL2, MCAM, MESP1, MFSD6L, MGLL, MLF1, MORN4, MOSPD1, MPZL2, MUC20, MUC4, MYO1G, MYO7B, MYT1, N4BP2L1, NALF2, NAP1L2, NDRG4, NECTIN4, NEURL3, NHLRC4, NKD2, NLRP1, NPR1, NPR2, NPW, NRARP, NRCAM, NWD1, OAS1, OGDHL, P2RX4, P2RY2, P4HB, PAK6, PALLD, PBLD, PBX1, PGC, PGM2L1, PHGR1, PHLDA2, PHTF1, PHTF2, PLA2G4E, PLA2G4F, PLAAT4, PLD6, PLP1, PLPPR1, PLTP, PLXNB2, PNMA8A, PPL, PPP1R3C, PRAME, PROSER2, PRR16, PRR29, PTGS1, PUDP, RAB25, RAB27A, RAB6B, RARG, RASA3, RASA4B, RASSF2, RASSF5, RGL3, RGS4, RHBDD2, RILP, RNF157, RNF207, RPRD1B, RPS12, RSPH4A, RTL8B, RTL8C, SALL2, SAMD15, SAMD5, SATB1, SCG2, SCN3B, SCRN2, SDC2, SEMA4F, SEPTIN8, SERINC2, SERPINA1, SERPINF2, SERPINI1, SGCB, SGK2, SHC2, SHROOM1, SI, SLC15A1, SLC16A10, SLC16A13, SLC17A4, SLC18B1, SLC23A1, SLC25A44, SLC2A5, SLC2A6, SLC35D1, SLC35F5, SLC39A10, SLC44A2, SLC9A1, SMARCA1, SNX22, SNX24, SOSTDC1, SP6, SPEF1, STARD3NL, STEAP3, STX19, STX2, STXBP2, SULT1A1, SV2B, SYNGAP1, SYNGR1, SYTL5, TACSTD2, TBC1D23, TDG, TEKT2, TFCP2L1, TGFA, TGM2, TGOLN2, TLL2, TMC6, TMED6, TMEM121B, TMEM141, TMEM184B, TMEM234, TMEM86A, TMEM87B, TMPRSS2, TMPRSS4, TNS3, TOMM5, TPPP, TPST1, TRANK1, TRNP1, TSPAN1, TSPAN8, TSPOAP1, TTC39A, TUBA3D, UBE2L6, UNC119B, UPK3BL1, USP51, VILL, VSIG10L, VTN, VWA3A, WDR38, XYLT1, ZMYND10, ZNF473
Column: 41467_2021_23055_MOESM6_ESM.xlsx-Figure_6-DTX3L_1

Genes (183): ADISSP, ALDH1A1, ANKRD13B, ANKRD29, ASAP2, ATAD5, AXIN2, BCL2, BEND3, BID, BLM, BTBD3, BYSL, C4orf46, CADM1, CAMKV, CCDC86, CDC45, CDC6, CDCA2, CDCA5, CDCA7, CENPM, CENPQ, CHAF1A, CLUH, COA7, CREB3L1, CTU2, DDIAS, DDN, DDX21, DHX37, DNMT1, DPH2, DPYSL5, DTL, E2F1, E2F2, ECE2, EIF4EBP1, ELAVL2, EME1, EPHB4, ERCC6L, ERVMER34-1, EXOSC5, F3, FABP5, FAM111B, FAM216A, FIGNL1, FJX1, FNDC10, GALNT18, GAREM1, GCNT1, GDF11, HAUS7, HK2, HMGA1, HS6ST2, IFI30, IGSF21, IPO4, KICS2, KLF5, KNOP1, KRI1, L2HGDH, LAMA3, LDHA, LIG1, LPAR3, LPL, LRP8, LTV1, LYAR, MALT1, MARS2, MATK, MCM2, MCM4, MCM5, MCRIP2, METTL1, MEX3A, MICOS10-NBL1, MRM1, MRTO4, MT-ATP6, MT-ATP8, MT-ND2, MT-ND3, MTHFD1, MTHFD2, MTURN, MYBBP1A, MYBL2, MYC, NETO2, NLE1, NLN, NOC3L, NOMO3, NOP16, NR1D2, NR2C2AP, NRP1, OSBPL1A, P2RY1, PAFAH2, PAICS, PCLAF, PER3, PES1, PIGW, POLR1A, POLR1G, PPAN, PPIF, PPP1R14B, PRELID3A, PRR11, PRRG3, PSAT1, PTGFR, PTPRG, PUS10, QSOX1, RABEPK, RAD51, RERG, RPL17-C18orf32, RRP12, RRP15, RRP9, RRS1, SCFD2, SEPTIN3, SLC16A1, SLC25A19, SLC6A11, SLC7A1, SLC7A11, SPOCK2, SPOCK3, ST3GAL1, STC2, TAF4B, TBC1D4, TCF19, TCF3, TFAP4, TIMM8A, TLE1, TOX3, TP53, TRMT1, TRMT61A, UBE2E3, UGT2B11, UGT8, UHRF1, UTP20, UTP25, VARS1, VEGFA, WDHD1, WDR3, WDR76, WDR89, WNT5A, XKR9, XRCC2, ZCCHC2, ZFP36L1, ZGRF1, ZNF239, ZNF256, ZNF367, ZNF850, ZPR1
Column: 41467_2021_23055_MOESM6_ESM.xlsx-Figure_6-GUCY1B3

Genes (109): ABRACL, ACP4, ACTL10, AEN, ALG8, ANAPC11, ANXA1, ARPC1B, ATP1B1, ATP5MC1, ATP5ME, ATP5MG, ATP5MK, BACC1, BBIP1, BCL2L12, BOLA2B, BOLA3, C11orf98, C12orf75, CACNG4, CAMTA1, CCDC107, CCDC15, CD163L1, CDC25A, CDC6, CDK2, CHRNA5, CKLF, CKS1B, CMC2, COMMD8, COX5B, COX6B1, COX6C, COX7A2, COX7B, CYCS, DDT, DNLZ, DYNC2I2, EBP, EEF1E1, ENDOG, ESRRA, F3, FAM174C, FEN1, GATA3, GDF11, GNG5, GUCY1B1, H4C11, HEBP2, HES1, HES4, HSPH1, IMMP1L, LACTB2, LENG9, LRR1, LRRC26, MAGOHB, MAP1B, MAP3K6, MAP9, MGST1, MICOS10, MMD, MRPL36, MRPS15, MTFP1, NDUFA6, NDUFB2, NDUFB3, NDUFS7, PAXX, PC, PFDN2, PGP, POLR2K, PRADC1, PRELID1, PSMC3IP, PXMP2, PYCR3, PYURF, RANGRF, RFK, SDF2L1, SHCBP1, SLC25A5, SLC35B1, SLC52A2, SLIRP, SLX1A, SMN1, SMS, SNF8, SNRPG, SPOCK2, TAF10, TMEM9B, TRMT112, UAP1, UQCR11, ZNF668, ZWILCH
Column: 41467_2021_23055_MOESM6_ESM.xlsx-Figure_6-up

Genes (67): ABCC4, AK4, ANK1, AQP3, ARCN1, ARHGAP26, ARMC3, ARMC9, ATP2B4, C17orf107, CASP7, CIMAP3, COMMD2, CYP1B1, CYP4F8, DDIT4, DTX1, ERN1, FAM114A1, FAM13C, FGD4, GALNT10, GFPT1, GK, GOLPH3L, GPR153, HPGD, HSD17B14, ITCH, KIF13B, KLHDC7A, KLK3, LCP1, LMAN1L, LRP12, LRRC8A, MARVELD2, MME, MYBPC1, MYO1G, MYOF, NEFH, ORAI2, P4HB, PLEKHA6, PPL, PTGS1, PUDP, PWWP3B, RFFL, RTL8B, SERINC2, SLC16A3, SLC25A44, SLC35B4, SLC38A11, SLC9A1, STARD3NL, SV2B, TACC1, TAPBP, TGM2, TMEM184B, TMEM87B, TRPM8, TSPAN1, TTLL7
Column: 41467_2021_23055_MOESM6_ESM.xlsx-Figure_6-dn

Genes (43): ANKRD29, ANP32B, C4orf46, CA2, CCDC85B, CDCA5, CDT1, CENPM, DSCC1, E2F2, E2F7, EBPL, ESCO2, FAM111B, FJX1, HMGB2, HMGCS2, HOXC9, LAMA3, LAMB4, LPL, LRRC31, LYAR, MASTL, MCM10, MND1, NDC1, NPM3, NTHL1, PAPSS2, PCLAF, QSOX1, RAD54L, RFC4, RRS1, SCUBE2, SKA3, SPC25, TCF19, TLE1, TYMS, WDHD1, ZNF367
Column: 41467_2021_23055_MOESM6_ESM.xlsx-Figure_6-Unnamed_57

Genes (183): ABCA1, ABCC3, ABTB2, ADAMTS1, ADAMTSL1, ADCY2, ADH1B, AFF1, AIDA, AKR1C3, ANKDD1A, ANKRD50, ANO1, ANO6, AOX1, APOL4, ARHGEF25, ARHGEF40, ATP9A, B3GALT5, BLNK, BMX, BTG2, BTN2A2, BTN3A3, C16orf89, C1R, CACNA1C, CADPS, CALD1, CAPN5, CD109, CLEC3A, CLIP3, CLSTN2, CLSTN3, COL16A1, COL27A1, COLEC12, CPAMD8, CPLANE1, CPLX2, CRTAP, CTTNBP2NL, CYRIA, DAB2, DACH1, DCTN4, DENND2A, DMKN, DNAH5, DOCK2, EEFSEC, EFNB2, ELFN2, EPHA4, ERMP1, ERP27, F2R, FLNC, GAB2, GASK1B, GGT7, GNG2, GPC6, GPR149, GPR85, GRAMD1C, GRIA2, GRIN2D, GRIP2, GSN, HHAT, HS3ST3B1, IFIT2, IL17RD, IL1RAPL1, IL6ST, ISX, ITGA9, KCNB1, KCNJ3, KCNK13, KCTD12, KIAA1217, KIF12, LASP1, LIX1, LIX1L, LYRM9, MAB21L4, MARF1, MAST3, MOCOS, MR1, MYO7A, N4BP3, NAALAD2, NALF2, NAT10, NCALD, NCAM1, NCOA2, NEK9, NEU3, NFASC, NFIL3, NID1, NIPAL2, NSG1, PALM2AKAP2, PBX1, PCNX4, PCP4, PDZD2, PGAP1, PHC1, PIK3IP1, PLEKHA2, PNMA8A, POTEI, PPP1R12B, PRR16, RANBP17, RASA4, RASA4B, RASGRF1, RASSF2, RBMS2, RGL3, RIMBP2, RNF152, RNF212, RORC, ROS1, RPS12, RTN1, SALL2, SALL4, SAMD4A, SAMD5, SAMD9, SATB1, SCN8A, SDC2, SERPINA11, SFTPA2, SFXN3, SGCB, SHH, SLC10A5, SLC12A6, SLC17A4, SLC18B1, SLC24A2, SLC4A4, SLC7A8, SLC9A3, SORL1, SPEG, SPTLC3, SRCIN1, STING1, STK32A, STON1, SUSD5, SYNGR1, THBS1, TNC, TNFRSF11A, TNFSF15, TSPAN7, TSPOAP1, TTR, TUBB4A, UBE2L6, UPK3A, UPK3BL1, VTN, WNK4, ZFHX4, ZNF483, ZSWIM5
Column: 41467_2021_23055_MOESM6_ESM.xlsx-Figure_6-up_1

Genes (13): BTBD3, CDC6, F3, GALNT18, GDF11, GUCY1B1, LDHA, LPAR3, MALT1, MICOS10-NBL1, SPOCK2, UGT2B11, VEGFA
Column: 41467_2021_23055_MOESM6_ESM.xlsx-Figure_6-up_2

Genes (145): ABHD5, AGR3, AQP3, ARMC3, BCAR1, C18orf32, C6orf118, C7orf57, CALML4, CAPSL, CASP7, CCPG1, CDKN1A, CDKN1C, CFAP107, CFAP119, CFAP126, CFAP251, CFAP276, CFAP45, CFAP73, CFAP77, CFAP90, CFAP91, CIMAP3, CIMIP5, CLXN, COL22A1, COMMD2, CPLX3, CRIP2, CST1, CST4, CWH43, CYP1B1, CYP4B1, CYP4F12, DENND2B, DENND6B, DNAH9, DNAI3, EFCAB12, ENOPH1, FADS2, FAM3D, FBXO6, FOXJ1, FSD1L, FXYD3, GDA, GDF15, GK, GOLPH3L, GPR153, GPR37, GSTM3, HAO1, HBEGF, HIP1R, HPGD, HSD17B14, ISOC2, JUND, KAT2B, KLHDC7A, KLK3, LGI1, LMAN1L, LRRC10B, LRRC26, LRRC43, LRRC8A, MAGEH1, MAP1A, MAP3K19, MARVELD2, MESP1, MLF1, MORN4, MPZL2, MUC20, MUC4, MYO1G, NDRG4, NPR1, P2RY2, P4HB, PGC, PHGR1, PHLDA2, PHTF1, PLA2G4E, PLA2G4F, PLAAT4, PLP1, PLXNB2, PPL, PRR29, PTGS1, PUDP, RAB27A, RASA3, RHBDD2, RNF157, RSPH4A, RTL8B, SAMD15, SCG2, SERINC2, SHROOM1, SLC16A13, SLC25A44, SLC2A5, SLC2A6, SLC9A1, SNX24, SP6, SPEF1, STARD3NL, STX2, STXBP2, SV2B, TDG, TEKT2, TGM2, TLL2, TMC6, TMEM121B, TMEM141, TMEM184B, TMEM234, TMEM86A, TMEM87B, TMPRSS2, TPPP, TPST1, TSPAN1, TTC39A, TUBA3D, USP51, VSIG10L, VWA3A, WDR38, ZMYND10, ZNF473
Column: 41467_2021_23055_MOESM6_ESM.xlsx-Figure_6-dn_2

Genes (108): ADISSP, ANKRD13B, ANKRD29, ASAP2, ATAD5, AXIN2, BCL2, BEND3, BID, BYSL, C4orf46, CADM1, CAMKV, CDCA2, CDCA5, CDCA7, CENPM, CHAF1A, CLUH, COA7, DDN, DTL, E2F2, ELAVL2, EME1, EPHB4, ERVMER34-1, EXOSC5, FABP5, FAM111B, FAM216A, FIGNL1, FJX1, FNDC10, GAREM1, HMGA1, HS6ST2, IFI30, IPO4, KICS2, KRI1, L2HGDH, LAMA3, LIG1, LPL, LRP8, LYAR, MATK, MCM2, MCM4, MCM5, METTL1, MEX3A, MRM1, MRTO4, MTHFD1, MTURN, MYBBP1A, MYC, NLE1, NLN, NOC3L, NOP16, NR1D2, NR2C2AP, OSBPL1A, P2RY1, PAICS, PCLAF, PER3, PES1, POLR1A, POLR1G, PPAN, PPIF, PRELID3A, PTGFR, QSOX1, RABEPK, RAD51, RERG, RRP9, RRS1, SCFD2, SLC16A1, SLC25A19, SLC6A11, SLC7A1, SPOCK3, STC2, TAF4B, TCF19, TFAP4, TLE1, TP53, TRMT1, UGT8, UTP25, WDHD1, WDR3, WDR89, WNT5A, XRCC2, ZFP36L1, ZGRF1, ZNF239, ZNF256, ZNF367
Column: 41467_2021_23055_MOESM6_ESM.xlsx-Figure_6-Unnamed_64

Genes (86): ADAMTSL1, AKR1C3, ALDH2, ANO1, ANO6, APBB1, APELA, APOH, ARHGEF25, BLNK, BTG2, BTN2A2, C1R, C2orf72, CACNA2D2, CAMK2N1, CEP126, CLSTN3, CPAMD8, CPLX2, CRTAP, CTSH, CYP2W1, DCLK1, DOCK2, EFNB3, ERBB2, FBLN2, FMN2, FRRS1L, GASK1B, GNG2, GRB7, GRIP2, GSN, HHAT, HTRA3, IFIT2, IHH, IL17RD, KIF12, LASP1, LIX1L, LPCAT4, LRTM2, MAGED4B, MAP7D2, MCAM, MYT1, N4BP2L1, NALF2, NAP1L2, NEURL3, OGDHL, PAK6, PBLD, PBX1, PGM2L1, PLTP, PNMA8A, PRR16, RARG, RASA4B, RASSF2, RASSF5, RGL3, RPS12, SALL2, SAMD5, SATB1, SDC2, SERPINI1, SGCB, SI, SLC16A10, SLC17A4, SLC18B1, SNX22, SULT1A1, SYNGR1, SYTL5, TSPAN8, TSPOAP1, UBE2L6, UPK3BL1, VTN
Column: 41467_2021_23055_MOESM6_ESM.xlsx-Figure_6-up_3

Paper: PMC8113490
